Paper: PMC8806894
Source: Rummagene, which extracts columns of genes from supplementary tables. Genes are given as human symbols even where the study used another organism, and not in the table's order.

Column: KBIE_12_1933301.nxml--Gene_Symbol
Caption: TNF, IL6, GAPDH, TP53, and IL10, were then arranged in order of degree (see **Table 2**)  Targets of COVID-19CSNK2A2HAVCR1PRSS3P2BMP6EIF2AK4LMAN1POLD1TRIM56SFTPDFGL2RCHY1PI4KBKPNA4NLRP12FCER2CLEC12AVAPACLEC4MRAPGEF3SLC3A2PHB2PRKRASPINT1MYOM2CTRLSRPK1ATP1A1APODGBF1CEACAM3LMAN2HPNLCN1NMRAL1CST5SGTATMPRSS11DMASP2ATP6V1G1ZCRB1PCSK7PGLSMPP5TMPRSS13MCRS1CHKBHELLSNUDT2CLEC4GTMPRSS11A
Genes (54): CD34 CAT TRAF6 ANXA5 PPARG NFKB1 IL10 FGF2 IL13 MAPK8 TLR10 PTGS2 CCL5 IL5 CCR5 EGFR IL18 STAT6 IRF3 TNF IL17A ICAM1 CRP IL2 CXCL8 CCL2 CD40LG HMOX1 IL1B IL6 IL4 MAPK14 IRF1 GAPDH TP53 CXCL10 EGR1 RIGI JAK1 IFNG RELA MAPK1 CASP8 BCL2L1 IFNB1 CSF2 ALB FOS CASP3 MAPK3 CREB1 ISG15 STAT1 SOCS3

Column: KBIE_12_1933301.nxml--Gene
Genes (54): NOS3 ITGB1 IFNA1 CD209 CCR3 PARP1 CREBBP TRIM25 FCGR2A CBL CD4 RELB UBB CANX DPP4 CCL11 IFNAR1 CXCR3 ACE SMAD3 APOE SOD1 CXCL9 SERPINE1 CCL4 PIK3CA IL1A ITGAL STAT2 TBK1 MX1 IFIH1 HSPB1 CXCL2 HSP90B1 DDIT3 CXCL11 NOS2 PIK3R1 GRB2 MAVS BECN1 GPT MCL1 RPS27A HSPA5 TRAF3 CCL3 TGFB1 CCR1 CTSB LCK TFRC CD3E

Column: KBIE_12_1933301.nxml--Gene_1
Genes (54): HLA-DRB1 VCP ADAM17 CST3 HAVCR2 PRKCA BST2 UBE2I ANXA2 SMAD7 CD14 DUSP1 PYCARD HLA-A CD3G LCN2 KPNB1 EEF1A1 TTR IFITM1 POU5F1 CCL7 RNASE3 EIF2AK3 EIF2AK2 CD81 HLA-B EIF4E ICAM3 ATF2 APOA1 TOLLIP TXN PIK3R2 PSMC6 BAX CD3D NPM1 PML ANPEP BCL2 EIF2S1 IFNL1 IFITM3 HLA-C EZR CDK4 SUMO1 HNRNPA1 IL16 GZMA RB1 CP PIK3C2A

Column: KBIE_12_1933301.nxml--Gene_2
Genes (54): BAK1 USP7 APOBEC3G CD79A ERN1 VHL MBL2 PTGS1 KPNA2 SH2D3A ADA BID PLA2G4A SPTAN1 ICAM2 PPP1R15A PSMC1 RUNX1 PTBP1 CASP6 BAD UBD MAP1LC3A CCND3 PPIF MAPKAPK2 DEFB4A TMPRSS2 CARD9 G6PD DROSHA CAMK2D NMI ACE2 F8 ITGA5 HFE PPIA SCARB1 TF IRAK3 BAG3 PIK3CG DDX1 CEACAM1 PHB1 CEACAM5 ARF1 IFITM2 FURIN FBL CTSL PIK3CD BCL2L2

Column: KBIE_12_1933301.nxml--Gene_3
Genes (49): CTRL MASP2 TMPRSS11D SFTPD SRPK1 APOD SPINT1 MYOM2 CST5 LMAN2 NLRP12 KPNA4 PALS1 CEACAM3 GBF1 CLEC4M VAPA RAPGEF3 TRIM56 PHB2 POLD1 HAVCR1 NMRAL1 FCER2 PRKRA LCN1 MCRS1 HPN ATP6V1G1 CLEC12A PGLS NUDT2 FGL2 PCSK7 LMAN1 HELLS CSNK2A2 PI4KB ATP1A1 EIF2AK4 CLEC4G CHKB TMPRSS11A BMP6 RCHY1 ZCRB1 SLC3A2 SGTA TMPRSS13
